Paper: PMC4279390
Source: Rummagene, which extracts columns of genes from supplementary tables. Genes are given as human symbols even where the study used another organism, and not in the table's order.

Column: oncotarget-05-10518-s003.xlsx-Highly_regulated_genes-Supplementary_Table_3_1640_highly_differentially_regulated_genes
Caption: particular, 967 genes were up-regulated with FI≥1.50 and 673 genes were down-regulated with FI≤0.50 (**Supplementary table 3**)
Genes (1225): AADACL3 AADAT ABCA5 ABCB11 ABCC11 ABCD3 ACSM3 ACTG2 ADAMTS12 ADAMTS3 ADAMTS4 ADAMTSL2 ADAP1 ADAP2 ADGRG7 ADH1A ADIPOQ ADRA2A AGAP1 AGAP2 AGBL3 AGRP AGTR1 AIPL1 AKNAD1 AKR1C4 AKTIP ALDH3A1 ALOXE3 AMN1 AMOTL2 AMY2B ANAPC15 ANGEL2 ANGPTL4 ANKAR ANKK1 ANKLE1 ANKRD53 ANOS1 ANXA2 ANXA9 AP1S3 AP3B2 APOA1 APOBEC3D APOBR APOM AQP3 AQP7 ARC ARFGEF3 ARGFX ARHGAP4 ARHGAP42 ARHGAP45 ARHGDIG ARHGEF39 ARHGEF5 ARID3A ARID3C ARID5A ARL4D ARRB1 ASB2 ASF1B ASGR1 ASGR2 ASIP ASPA ATF3 ATG101 ATP13A4 ATRNL1 AZU1 B3GNT7 BAX BBC3 BBIP1 BBS10 BCL3 BCL7C BEND5 BEX1 BHLHE40 BIN1 BIN2 BLK BLOC1S6 BLVRB BMP3 BMS1 BNIPL BOD1L1 BORCS8-MEF2B BST2 BTG2 BTG4 BTK C10orf71 C11orf96 C12orf56 C14orf39 C16orf89 C19orf38 C1D C1QL4 C1QTNF12 C1QTNF4 C1orf115 C1orf35 C1orf94 C2orf15 C3orf52 C4orf33 C6 C6orf118 C6orf52 C6orf58 CA2 CA3 CABCOCO1 CACNA2D3 CADM4 CALML4 CAMK1G CAMSAP3 CAPS2 CAPSL CARD11 CARD16 CASS4 CASTOR2 CATSPERE CAV3 CBARP CBX4 CCDC116 CCDC121 CCDC124 CCDC13 CCDC146 CCDC159 CCDC17 CCDC178 CCDC30 CCDC7 CCDC85B CCDC9 CCIN CCL19 CCL2 CCL25 CCN1 CCNA1 CCNC CCNE2 CCNT1 CCNT2 CD164 CD200 CD226 CD28 CD302 CD36 CD70 CD80 CD99 CDC20B CDC42BPG CDC42EP2 CDH1 CDH18 CDH20 CDK15 CDK5R1 CDK7 CDKL2 CDKL4 CDKL5 CDKN1A CDYL2 CEBPB CEL CEND1 CENPO CENPQ CENPV CEP128 CEP15 CES3 CFAP144 CFAP206 CFAP45 CFAP53 CFAP58 CFAP90 CFAP91 CFAP96 CGB7 CH25H CHAC2 CHCHD2 CHML CHODL CHRDL2 CHRNA10 CHRNA5 CHST6 CIB2 CIB3 CIMAP1D CIMAP3 CISH CLCF1 CLDN2 CLDN20 CLDN4 CLDN5 CLEC18C CLGN CLHC1 CLSPN CLTRN CMTM1 CNBD2 CNGB3 CNIH1 CNKSR2 CNOT6L CNTD1 COA6 COL27A1 COL4A3 COMMD8 CORO2A COX4I2 CPA4 CPA5 CPAMD8 CPAP CPB1 CPO CPXM1 CRACR2A CRTAM CRYBB2 CRYGS CSF2RB CSF3R CSRNP1 CSRNP3 CST6 CTAGE9 CTRC CTSW CXCL3 CYP27B1 CYP39A1 CYP51A1 CYTH2 CYYR1 DAPL1 DBF4 DCAF17 DCK DCST1 DCT DDI2 DDIT3 DDX49 DEF6 DEPDC1B DEPDC4 DGKG DGKZ DHRSX DLX2 DMBX1 DNA2 DNAH10 DNAH14 DNAH5 DNAI1 DNAI4 DNAI7 DNAJB1 DNAJC1 DNASE2B DNM3 DOCK2 DPEP2 DPF1 DPPA5 DPY19L2 DRC1 DRC12 DRC2 DRD1 DTD2 DUSP1 DUSP2 DUSP5 DUSP6 DUSP8 DYNLRB2 DYNLT3 DYNLT4 DYNLT5 DZANK1 EAF2 EBF2 EBI3 ECRG4 EDF1 EDNRB EEF1A2 EEF2KMT EFCAB13 EFCAB9 EFHB EFNA1 EGLN3 EGR1 EGR2 EGR3 EGR4 ELK4 ELOVL4 ENDOU ENTPD3 ENTPD8 EPB41L4A EPHA2 EPHX3 EPYC ERBB3 ERBB4 EREG ERF ESCO1 ESCO2 ESRP2 ETFB ETFRF1 ETNK1 ETS2 ETV3 ETV7 EVL EXO1 EXOC6 EYA4 FAABTP FAM131C FAM133B FAM181B FAM209B FAM227B FAM241A FAM53A FAM76B FAM8A1 FANCB FANCL FAR2 FASTKD1 FAT2 FBLL1 FCRL3 FCRLA FCRLB FERMT1 FGF10 FGF17 FGFBP2 FHAD1 FILIP1L FIRRM FITM1 FLG FLRT3 FLT1 FOLR1 FOLR2 FOS FOSB FOSL1 FOSL2 FOXC2 FOXL2NB FOXQ1 FREY1 FRK FRMD3 FRMD5 FRMD7 FSCN1 FSCN2 FSCN3 FSD1 FTCD G0S2 G2E3 GABRP GAD1 GADD45B GADD45GIP1 GAGE2B GAL3ST3 GAPDHS GAREM1 GARIN1A GARIN1B GCNT3 GDAP1 GDF15 GDNF GEM GEN1 GFOD1 GGH GINS1 GINS2 GIPC2 GK GLB1L2 GLMN GLS2 GLT1D1 GMCL2 GMFB GMFG GNA15 GNG3 GNMT GNPNAT1 GOLGA8B GOT1L1 GPC2 GPC3 GPLD1 GPM6A GPR137C GPR160 GPR180 GPR21 GPR3 GPR33 GPR75 GREB1L GRIP2 GTF2A1 GTF2F1 GTPBP6 GULP1 GYPE H2AC11 H2AC16 H2AC8 H2BC11 H2BC17 H3-5 H3C6 H4C3 HAL HAS1 HAVCR2 HBEGF HCK HCN4 HDGFL2 HDIP1 HECTD2 HELLS HES1 HES2 HESX1 HEYL HGFAC HHEX HHLA1 HIC2 HIVEP3 HK2 HMOX1 HNRNPCL1 HOMER2 HORMAD2 HOXA2 HOXB5 HOXC13 HOXD3 HPGDS HPX HRCT1 HSD17B14 HSD17B3 HSH2D HSPA1L HVCN1 HYCC2 HYPK ID1 ID3 IER2 IER3 IER5 IER5L IFI27L1 IFNE IFT70A IGF2BP3 IGFBPL1 IL12RB1 IL12RB2 IL15 IL17B IL18BP IL18R1 IL19 IL1B IL1R2 IL1RAPL1 IL20RA IL23R IL2RB IL6 IL7R IL9R ILDR2 IMMP1L IMPA1 IMPG2 ING1 INHBA INHBC INHBE INSYN2B INTS6L IQGAP2 IQSEC3 IRAG2 IRF1 ISG20 ITGA9 ITGAL ITK ITPKC JKAMP JMJD6 JUN JUNB JUND KANK1 KATNBL1 KCNA7 KCNB1 KCND2 KCND3 KCNIP3 KCNK4 KCNT2 KCNU1 KCTD13 KCTD14 KDR KEL KHDC1 KIF19 KIF26A KIF26B KIT KITLG KLF10 KLF16 KLF2 KLF4 KLHL10 KLHL4 KLK5 KLRK1 KNTC1 KRI1 KRT14 KRT15 KRT17 KRT18 KRT24 KRT32 KRT34 KRTAP1-1 KRTAP1-3 KRTAP5-9 KY L3MBTL1 LACTB2 LAD1 LAIR2 LAT2 LCN2 LDHC LDHD LDLR LDLRAD2 LEAP2 LEFTY2 LENG1 LFNG LGALS1 LGR4 LIF LIN7B LINGO1 LIPG LIPJ LMBRD1 LNP1 LRRC3 LRRC45 LRRC58 LRRC69 LRRIQ1 LRRIQ4 LTN1 LY75-CD302 LY96 LYPD5 LYPLA1 LYPLAL1 LYVE1 MACF1 MAFF MAGEA11 MAGEC1 MANEA MAP2K3 MAP3K13 MAP3K14 MARCHF1 MBOAT1 MEF2B MESP1 MESP2 MFSD2A MFSD2B MFSD8 MGAT5B MIA MICAL2 MICU3 MIDN MIOX MLC1 MMGT1 MMP25 MNDA MOB1B MOB3C MPIG6B MPP7 MPZ MRAP2 MROH7 MRPL13 MRPS10 MSANTD1 MSS51 MST1R MSTN MSTO1 MT1F MT2A MTHFD2L MTLN MUC2 MUC5B MUSTN1 MYC MYCBP MYF6 MYH11 MYL2 MYLK4 MYO1H MYOZ3 MZT1 MZT2B NAA11 NAB2 NANOS1 NBPF14 NDFIP2 NDP NDUFA13 NDUFA5 NDUFB5 NEB NEFH NEIL3 NEK10 NEK5 NETO2 NFE2 NFKBIA NFKBID NGF NKAIN4 NLRP4 NME1 NMU NNAT NOCT NOP2 NOPCHAP1 NOS1AP NPAS4 NPW NPY2R NR0B1 NR2E3 NR4A1 NR4A2 NR4A3 NR5A1 NRG1 NRN1L NRROS NTRK1 NUAK2 NUCLEOLIN NUDT7 NUP35 NXNL1 NXT1 OCLN OGDHL OGN OLR1 OMA1 OR10A6 OR4D9 OR5C1 OR9A4 OSGIN1 OSTC OTUD7A OVCH2 OVGP1 OXCT2 OXER1 PAQR5 PARD6B PATE4 PCDHB13 PCDHB5 PCNP PCSK5 PDE4C PDE6G PDIK1L PDSS1 PDZD4 PEBP4 PECAM1 PER1 PER2 PF4 PFDN2 PFKFB3 PGAP1 PGBD2 PGK2 PHACTR1 PHEX PHF6 PHLDA1 PHLDA2 PHLDB3 PHRF1 PI15 PIK3AP1 PILRA PIM1 PIM3 PIMREG PIP5K1B PIRT PKIB PKP3 PLA2G2A PLAC8 PLAC8L1 PLCH2 PLCXD1 PLD5 PLEKHB1 PLEKHF2 PLEKHH3 PLK3 PM20D2 PMAIP1 PNMT POLI POLR1G POLR2F POLR3G POMK POPDC2 POTEE POTEM POU4F2 PPA2 PPEF1 PPFIA3 PPIB PPL PPP1R14B PPP1R15A PPP1R1B PPP1R3F PPP2R3B PPRC1 PPY PRKAA2 PRKACG PRKCZ PRPH2 PRR22 PRR27 PRTG PRXL2A PSD2 PSORS1C2 PSPN PTBP2 PTGR2 PTGS2 PTPN6 PTPRB PTPRD PTPRN2 PURG PYGM PYHIN1 RAB17 RAB20 RAB40AL RAB43 RABL6 RAD21L1 RAD54L RALGAPA2 RAP1A RAPGEF4 RASAL3 RASD1 RASGRP3 RASIP1 RBM15 RBM47 RBP7 RBPMS2 RCOR2 REEP3 RELL2 RFX3 RFXAP RGR RGS16 RGS18 RGS7 RHCE RHOB RHOF RIBC1 RIIAD1 RIMOC1 RINT1 RIT2 RMDN2 RMI1 RND1 RNF138 RNF152 RNF25 RP2 RPH3A RPL12 RPL14 RPL19 RPL23A RPL27 RPL32 RPL35A RPP25 RPS11 RPS14 RPS15 RPS19 RPS27 RPS6KL1 RRAD RRM2 RSF1 RSPH14 RTKN2 RTL3 RTN1 RXFP1 RYR3 S100A1 S100P S1PR3 SAA2 SAA4 SALL4 SAMTOR SAPCD1 SARDH SAXO2 SBNO2 SBSN SCAND3 SCN11A SCOC SDHD SEMA6D SEPSECS SERPINA6 SERPINB12 SERPINB2 SERPIND1 SERPINE1 SERTAD1 SERTAD3 SESN1 SEZ6 SFRP5 SFTPC SFXN2 SGK1 SGPP1 SH2B2 SH2D2A SIDT1 SIGLEC15 SIK1 SIKE1 SIM2 SIPA1L3 SIRPB1 SIRT4 SIX3 SKA3 SLA2 SLC14A2 SLC15A5 SLC16A14 SLC16A8 SLC25A18 SLC25A25 SLC25A34 SLC25A36 SLC25A40 SLC25A6 SLC2A3 SLC2A9 SLC30A1 SLC35E2B SLC35F4 SLC35G1 SLC38A3 SLC44A4 SLC44A5 SLC45A2 SLC45A4 SLC6A13 SLC7A5 SLITRK1 SMAD6 SMARCA4 SMCO4 SNAI1 SNCAIP SNTG2 SNX29 SNX32 SOCS3 SOCS7 SOD1 SORBS1 SOX5 SPATA2 SPATA24 SPATA4 SPATA6L SPEF2 SPIN2B SPMIP6 SPRY2 SPRY3 SPRY4 SPTA1 SPTB SPTBN4 SRP9 SRSF7 SSTR1 SSUH2 SSX2IP ST3GAL6 STARD6 STEEP1 STK26 STMP1 STON2 STRA6 STX4 SULT1A2 SURF2 SWT1 SYCE2 SYCP3 SYNE3 SYNGR3 SYT17 SYT5 TACR2 TAF1L TAS2R14 TAS2R5 TBX2 TBX6 TCP10L TDRD12 TECTA TEKT2 TENT5B TENT5C TEX29 TEX36 TFAP2E TFF1 TFPT TGFB3 TGM1 THAP10 THAP5 THEMIS THOC3 THPO THUMPD2 TICRR TIFA TIGD4 TIPIN TLCD3B TLL2 TLNRD1 TM6SF1 TMBIM4 TMC1 TMC5 TMCC2 TMED5 TMED6 TMED7 TMED8 TMEFF2 TMEM106B TMEM123 TMEM128 TMEM144 TMEM151A TMEM154 TMEM163 TMEM169 TMEM217 TMEM230 TMEM256 TMEM266 TMEM41B TMEM47 TMEM68 TMEM92 TMPRSS5 TMT1B TNFRSF10A TNFRSF10C TNFRSF12A TNFRSF17 TNFSF13B TNFSF4 TNFSF9 TNNC1 TNNC2 TOGARAM2 TOP1MT TP53INP1 TPPP3 TPTE2 TRAF4 TRAM1 TRAPPC2 TRAPPC3L TRAPPC5 TRHDE TRIB1 TRIM36 TRIM59 TRPM2 TRPM3 TRPM8 TRPV3 TSGA13 TSPAN12 TTC22 TTC29 TTC32 TTC9 TTK TTLL13 TTLL6 TTPA TUBA3E TUBB2A TUBB3 TUBB4B TUBG1 TXK TXNDC2 TYW5 UBE2B UBE2S UBE2W UBL4B UBL5 UBN2 UBXN10 UCN UFSP1 ULBP2 UNC80 UPK1B UPK2 UPP1 UQCRHL USP2 UTS2 VBP1 VEGFA VEGFD WASHC2C WDR76 WFIKKN2 WNT16 WNT2 WNT3 XKR6 YJU2 ZBED3 ZBTB16 ZBTB17 ZBTB20 ZBTB37 ZBTB41 ZBTB6 ZBTB8B ZC2HC1A ZC2HC1C ZC3H12A ZC3H13 ZCCHC18 ZCWPW2 ZDHHC17 ZDHHC21 ZFP36 ZFP36L1 ZMYND15 ZNF107 ZNF141 ZNF215 ZNF260 ZNF280B ZNF281 ZNF302 ZNF345 ZNF354B ZNF385B ZNF417 ZNF43 ZNF439 ZNF443 ZNF449 ZNF462 ZNF506 ZNF519 ZNF534 ZNF540 ZNF555 ZNF556 ZNF564 ZNF572 ZNF593 ZNF610 ZNF620 ZNF628 ZNF653 ZNF658 ZNF676 ZNF679 ZNF680 ZNF681 ZNF738 ZNF780B ZNF799 ZNF816 ZNF827 ZNF836 ZNG1B ZPR1 ZSCAN16 ZSCAN2 ZSWIM2
